Paper: PMC3419089
Source: Rummagene, which extracts columns of genes from supplementary tables. Genes are given as human symbols even where the study used another organism, and not in the table's order.

Column: 1742-2094-9-179-S2.xlsx-table_2_-_complement-TABLE_2
Caption: receptors and numerous components of the classical and alternative complement pathways (Additional file 2: **Table S2**)  Additional file 2Table S2. Relative expression values for complement signaling genes and associated probe sets  Click here for file
Genes (16): C1QA, C1QB, C1QBP, C1QC, C1S, C3, C3AR1, C4A, C4B, C5, C5AR1, C7, CD93, CFH, CFHR1, CLU

Column: 1742-2094-9-179-S4.xlsx-Table_4_inflammasome-TABLE_4
Caption: revealed prominent upregulation of several inflammasome-related genes, particularly in aging (Additional file 4: Table **S4**)  Additional file 4Table S4. Relative expression values for inflammasome-related genes and associated probe sets  Click here for file
Genes (6): CASP1, IL18, NLRP1, PANX1, PANX2, TXNIP

Column: 1742-2094-9-179-S6.xlsx-Sheet1-TABLE_6
Caption: and high affinity FcRs, particularly in aging. Notably, aging was characterized by upregulation of CD**6**  Additional file 6Table S6. Relative expression values for chemokine genes and associated probe sets  Click here for file
Genes (10): CCR1, CX3CL1, CX3CR1, CXCL1, CXCL10, CXCL12, CXCL14, CXCL16, CXCL2, CXCL5

Column: 1742-2094-9-179-S8.xlsx-Sheet1-TABLE_8
Caption: HC, with HLA-E additionally upregulated in the PCG and SFG (Additional file 8: Table **S8**)  Additional file 8Table S8. Relative expression values for MHC I genes and associated probe sets  Click here for file
Genes (8): HLA-B, HLA-C, HLA-E, HLA-F, HLA-G, MICA, MICB, MR1

Column: 1742-2094-9-179-S3.xlsx-TABLE_3_TLR-TABLE_3
Caption: HC, PCG and SFG, with less extensive response in the EC (Additional file 3: **Table S3**)  Additional file 3Table S3. Relative expression values for toll-like receptor signaling genes and associated probe sets  Click here for file
Genes (14): CD14, MYD88, S100A12, S100A8, S100A9, TLR1, TLR10, TLR2, TLR3, TLR4, TLR5, TLR7, TLR8, TOLLIP

Column: 1742-2094-9-179-S7.xlsx-Sheet1-TABLE_7
Caption: alpha, DR beta, HLA-DMA, HLA-DMB across the four brain regions (Additional file 7: Table **S7**)  Additional file 7Table S7. Relative expression values for MHC II signaling genes and associated probe sets  Click here for file
Genes (12): HLA-DMA, HLA-DMB, HLA-DOA, HLA-DPA1, HLA-DPB1, HLA-DQA1, HLA-DQB1, HLA-DRA, HLA-DRB1, HLA-DRB3, HLA-DRB4, HLA-DRB5

Column: 1742-2094-9-179-S5.xlsx-Sheet1-TABLE_5
Caption: these immunoglobulin receptors also increased in the EC with aging (Additional file 5: Table **S5**)  Additional file 5Table S5. Relative expression values for genes and probe sets related to scavenger and Fc function  Click here for file
Genes (8): CD163, FCER1A, FCER1G, FCGBP, FCGR1A, FCGR2A, FCGR3B, FCGRT
